Paper: PMC2367508
Source: Rummagene, which extracts columns of genes from supplementary tables. Genes are given as human symbols even where the study used another organism, and not in the table's order.

Column: 1753-6561-1-S1-S94.nxml--Gene
Caption: Based on the results from bin size **2**  Biological properties of the clustered expression phenotypes within the hotspot on chromosome 14DDX24 aFDPSTRAM2AP3B1PDIA3SMARCB1CBARA1RAP80GSTO1IGBP1LSM3INPP5ASEC13L1TXNDCRPN2ATG5NDUFB2ZA20D3
Genes (17): AP3B1, ATG5, FDPS, GSTO1, IGBP1, INPP5A, LSM3, MICU1, NDUFB2, PDIA3, RPN2, SEC13, SMARCB1, TMX1, TRAM2, UIMC1, ZFAND6
